Source: Rummagene, which extracts columns of genes from supplementary tables. Genes are given as human symbols even where the study used another organism, and not in the table's order.

Genes (8): IL6R HMGCR PPARG PCSK9 DRD2 KCNJ11 CTLA4 ESR1
Column: v1.xml-Table_2-Genetic_locus

Paper: PMC9012265
